Paper: PMC6348021
Gene lists read by software from the paper's tables and supplementary files (Rummagene). Names were converted to human gene symbols, whatever the organism studied; row order is not kept.

Column: v1.xml-Table_2A-LUAD_dataset_Top_10
Genes (20): LHX2 KIF14 NUSAP1 DTL ASPM MMRN2 GIMAP8 HNRNPK CD93 ROBO4 KNTC1 CLEC14A TFAP2A ARHGEF15 TOP2A SH2D3C B4GALNT4 VWF NOTCH4 CDH5
